Paper: PMC8252845 (part 8 of 57)
Gene lists read by software from the paper's tables and supplementary files (Rummagene). Names were converted to human gene symbols, whatever the organism studied; row order is not kept.

Column: mmc5.xlsx-TotalGO-Unnamed_34
Caption: Multimedia component 5
Genes (892): MAP3K8, TWIST1, TRADD, MYCN, PATZ1, PA2G4, CDC42, CYLD, CDC25A, FZD7, NANOG, PPP1CC, RHOA, ASZ1, ELN, HDGF, CDKN1A, SERPINE1, STK4, EDN1, FBXW7, TNFAIP1, AXL, TNIP2, CORO1A, DEFB1, PAK1, LRP6, GLI1, KDR, SIX2, YWHAG, NFYC, PTPRF, ADAMTS9, FOXO1, FASN, DAPK1, RAD23B, TNFRSF10B, XRCC2, CNR1, KIF23, NAMPT, HUWE1, VEGFA, DNMT3A, PTPN9, IL25, TICAM2, NPTX1, INHBB, PRDX3, NDST1, ANK3, ZAP70, PTPN1, E2F1, PIK3CD, SH2B1, SOD2, TCF7L1, ICOSLG, IMPA1, KIT, GRB2, CEMIP, TBXT, P2RX5, FOXP1, DEDD, HAL, MIF, ZFP42, IGFBP3, TFPI2, TLR4, FOXE1, SKI, SUZ12, CHRM1, SLC5A5, ABCC1, DOCK4, DGUOK, NCKAP1, SH3PXD2A, PKD1, LRP1, ATG12, TP53, KLF15, TNFSF13B, GATA3, CLTC, WNT3A, APP, FGB, ITPR1, CDC34, CSF1, RAB27A, CDC14A, PRKG1, MMP24, CTBP1, PRKCH, MTA1, PDLIM5, CCND1, ZIC3, SIRT2, G6PC1, CBX7, TAB2, TIA1, PGR, RHEB, WNK1, LRIF1, ITGB8, PTGER4, PTEN, MTOR, HSPA8, CXCL8, TNFSF10, H2AX, TGFB1, TNF, COL4A2, RCOR1, NMI, CCNF, RAP1B, YES1, PHLPP1, SPI1, CCNB1, CTNNB1, DLC1, MAPK8, SPRY1, LOX, JAK1, SOCS4, MMP9, EGFR, AKT3, DOCK1, GLUL, MYB, FGFR3, TNFSF12, ITGA6, PTPRO, CCNA2, SLIT3, TACC3, SKP2, FGA, SOX9, KCNN4, DHX40, HRAS, MYADM, CBLB, CARM1, FZD6, RAF1, ID2, APOB, MAPK1, PEA15, CD93, JADE1, RICTOR, STAT5A, HDAC1, NFKBIA, TJP1, CXCL10, PTPN2, TLR7, LIF, ADCY9, VIM, SMARCA4, SET, RNF2, USF2, TAF9B, ARNT, SPRED1, COL1A1, ACVR1C, TIMP2, GRB10, ONECUT2, HOXB7, IL6R, SYT1, HDAC6, IRS1, LAMC1, FLOT2, IGF2BP3, ACSL4, SDCBP, WNT4, HMGA2, FGFR2, SPAG9, UBE2I, PIK3CG, IGFBP5, CALCR, SMAD4, CYP11B2, CHEK1, KIDINS220, TAB3, TIAM1, NOTCH2, MECP2, SOD1, MMP2, IGF1, L1CAM, PKN2, NR1H4, NR0B1, ARPC5, MAP3K9, IL12RB2, MAP3K7, CD1C, SOX2, GSK3B, ACLY, GLI3, RUNX2, RASA1, PAK2, NODAL, RASGRP1, EGLN3, AGTR1, KIF1B, POLD1, CPT1A, SIVA1, MAP3K12, EIF4G1, PPM1D, IL18, MAP3K5, HNRNPA1, APC, SMAD3, MSH6, AXIN2, HOXB8, LEFTY2, STMN1, CHD4, HTR1B, TF, BMP6, BCL2L2, UBQLN1, LIMK1, CXCL5, GATA6, HAS2, RERE, IGF2BP2, APOE, CDK1, HDAC2, CARD10, CARD11, MITF, IL1B, ARF4, ITCH, PPARGC1A, ATF4, STAT6, NASP, ATG4A, RAP2A, FCGR2B, ANXA1, KLF4, IFNAR1, NKX3-1, CDH5, BCL6, VEGFC, SEL1L, HOXA7, PCNA, CCL7, CCND3, PRKCD, MXI1, MMP1, MAP3K14, BMAL1, AKT1, KCNH1, PRDM1, GSTP1, BAX, STC2, PEBP1, RAB11FIP2, STUB1, STK11, NCSTN, IL33R, HIF1A, SMO, LGR4, RAB13, JUND, MFAP4, FRZB, KCNH2, MEF2C, MDM2, SREBF1, MTSS1, LGALS9, ERCC8, FOXO3, NSD3, PPARG, HERC4, EP300, JARID2, NEDD9, CYP7A1, TFPI, KSR1, PRKACB, CD44, ERBB4, HBP1, OXTR, DRD1, NTRK2, PBX2, NR1H3, CLOCK, NOD2, ESR1, FMR1, ATG4D, MSH2, HDAC8, WNT7A, NR4A2, CAMK2D, PDGFRA, CD40, NOTCH3, ABL1, MAD2L1, CA2, CCL2, MEF2A, TGFBR2, RPTOR, PAM, CXCL12, YWHAZ, PLAT, CDK6, S1PR1, NCAN, JUN, REST, XIAP, RELA, CCL1, WT1, GABARAPL1, DUSP10, PDCD4, LDLR, EGR2, COL1A2, HSPA1B, AMFR, PSMD9, PSMA3, HNRNPD, BCL2L11, SRF, GNAI3, ACTG1, ACTB, BMP2, PTCH1, GJA1, CASP8, NOX4, IL13, FOSL1, NCOR1, ANGPTL1, CDKN2A, BRCA1, MRPS27, ACVR1B, FHIT, CDKN1B, BRCA2, DCUN1D2, ALDH5A1, SH3BGRL, SMAD7, MYO1D, UHRF1, DTL, MYD88, JAK2, CREB1, BIRC7, HES1, CAV1, INPP5D, RRAS, INPP5A, FGFR1, SPRED2, SERPINB9, HOXB5, BIRC5, PRKDC, SPARC, DERL1, EEF1A2, SYK, ITGB3, IL6, PRKD1, ANO1, BAMBI, SUFU, ABCC2, CYP2C8, MT-CO2, RAC1, TLR3, TGIF2, SFRP2, IRF7, NLRC5, ARID1A, ZFP36, CERS2, SPRY2, DVL1, HOXA10, MALT1, MLH1, PROX1, DUSP1, TSPYL2, RAB1A, CD151, IDH1, SIAH1, CPEB4, PBX1, TGFB3, BNIP2, RBL2, CXCR4, FGG, HMGCR, IL10, CLDN10, HIPK1, VAMP2, CACNB3, DKK1, MRGPRF, GNAI1, SCARB1, ULK1, SNAP25, FOXG1, COL5A2, CCL22, FZD3, ELMO2, PARD6A, TNFRSF11A, DAPK3, PRP4K, HOXC13, TNFRSF12A, BMPR1B, IFNB1, TP63, DLL1, IL4, GADD45A, NTN4, POU4F2, NFIB, ACSL1, E2F2, AR, COL3A1, S100B, EYA1, BACE1, TNFSF11, CPEB3, KIF26B, RGS2, EGF, RDH10, SRGAP2, NOS3, BTG1, FOS, LPL, SEMA4D, CTNNBIP1, ANXA2, APOC3, BCL11A, SERPINH1, SMURF1, TSG101, PRKCZ, TBK1, ARHGAP5, ATG7, GNAI2, SFRP1, PRKCE, NOTCH1, FASLG, JAK3, MAPK14, EPHA2, ANKH, ELAVL1, EEF2K, MAP3K1, MRE11, MYH9, PTK2B, TFRC, HNRNPU, RASSF1, PIK3C2B, ID1, BMPR1A, IRS2, ILK, TAF5L, PADI2, IKBKE, POU2F1, CASP3, SOX6, NR4A3, KDM2B, IMPDH2, GREM1, CDH1, CHUK, MATR3, HNF4A, TERT, IGF2, RPS6KB1, SMAD2, XRCC5, FAS, EFNA3, ICAM1, CD24, CYP7B1, BMP7, ANP32A, PTX3, MMP15, IRF1, CCL20, TFAM, BCL2, TCF3, POU5F1, PTPN11, TOPORS, BTRC, CCN1, OLR1, SRC, USP18, CDKN2C, TERF1, RYR3, NPC1, MAP2K1, MECOM, BSG, CKAP5, COL5A3, MAP2K3, WNT1, TICAM1, PIK3CB, ABCA1, TP73, PBX3, ADAM10, CBL, EZH2, LIN28A, SIRT1, MEIS1, RASAL2, MMP14, SATB2, SNCA, UBA7, SHANK2, NF1, BCL2L1, ADCY6, TIMP3, CHGA, BCL2L10, RAD51, MAPK7, FURIN, BCL10, UBE2C, BMP1, MUC1, ANLN, XBP1, PDE4B, DNMT3B, AGO2, CSF1R, PDLIM7, BTG2, ROCK1, BMF, IL12A, WASF3, TAB1, ATF6, ITGB1, EIF2S1, CUL5, TOMM20, SOX4, S100A9, AHR, MACC1, ARHGEF2, ELF5, IFNGR1, ITGA11, ZFYVE9, LAMP1, IQGAP1, MAF, MTA2, RNASEL, PTK2, PIK3R3, XPA, MYL9, SOCS3, POR, HMGB2, ATM, BGLAP, CCR1, TRAF2, PDGFRB, PRKAA1, FOXP3, CCNE2, E2F6, GCM1, JCHAIN, MAPK3, RAX, TLR2, MEN1, PRKCB, TCF7, ARID3A, SDC1, TPM1, HMGB1, THBS1, CTHRC1, CLDN1, PPP2R1B, FOXC1, TET1, ACVR1, NID1, KRAS, DLL4, BNIP3L, HOXA5, ESRRA, SOCS6, IKBKB, FOXO4, RUNX1, ARHGDIB, YOD1, NR5A2, AGO4, CCNA1, ASF1B, GAPDH, NARS1, ANK2, ITGA9, NFKBIB, NR3C2, SETDB1, RAB23, RAB5A, SFRP4, ISCU, TGM2, ARHGAP12, ABL2, RORA, HECTD2, RAD52, MBD2, VDAC1, NPNT, STAT3, NPAT, RB1, DYRK2, GPC3, CKB, MCM2, STIM1, SIRT6, BRD7, PPARA, CACNA1C, LTF, MAP3K10, HMOX1, CCN2, HIPK3, CBX4, CENPF, SPP1, TRAF6, CCDC88A, LEFTY1, SSRP1, CTCF, FKBP1B, PTP4A1, ALK, MYO10, FGF7, TWF1, SALL4, DOCK5, SOCS1, BIK, PRDX1, PSMD10, FAF1, STAT1, STAT5B, CYP19A1, PDGFB, CCR6, TP53INP1, AGO1, HDAC9, ERBB2, KAT2B, ARL2, BTK, HDAC4, NEDD4L, BCAR1, TYMS, CDK16, RAN, PTHLH, PIK3CA, UCP2, ADRB1, ZEB2, SNAI1, SOD3, TBPL1, TFAP2A, HNRNPK, USP13, PDGFA, APAF1, LHCGR, LAMC2, IGF1R, RDX, DYRK1A, MZF1, TRAK1, TRAF4, MFN2, SETD2, NTRK3, PIK3R1, RAPGEF2, TRIM32, TGFB2, CDK2, CLU, FBN1, YY1, ZFPM2, SHC1, ATG5, VPS35L, SULT2A1, NFKB1, EED, COL5A1, AKT2, LAMTOR5, YAP1, FGF2, EPAS1, NRAS, MAGI2, CRIM1, ANGPTL4, PIKFYVE, PALS1, PKD2, SMAD1, RET, TGFBR1, LLGL1, MET, TRIM8, BMI1, PIK3R2, SLC11A2, MASTL, GPNMB, CDK4, BDNF, RAB5B, MAPK9, FADD, FBXO31, DAPK2, CRKL, STX1A, PRKAB1, PRMT5, IFNG, ELF4, CAB39, KDM6B, EIF2S3, FSCN1, POMC, SDHD, PCK1

Column: mmc5.xlsx-TotalGO-Unnamed_35
Caption: Multimedia component 5
Genes (854): PRKDC, ABCC2, MAP2K1, RECK, RET, WEE1, MYC, NODAL, AURKB, CPEB1, ATF4, KIF26B, SNAI1, KRAS, PCNA, TGFB3, STAT6, LEFTY1, NAA10, NCOA1, PIK3CB, FOSL1, EIF4A2, JCHAIN, MYBL1, NPC1, FURIN, SFRP2, TGFBR3, RAD51, CASP8, USF2, EEF1A2, TGFA, CLOCK, TRAF6, CCN2, CYP8B1, GAPDH, MAP3K10, ILK, SH2B1, FGA, ITPR1, TAB1, DKK1, IL6R, HRAS, SHANK2, NEFL, ACTB, E2F5, STAT1, KLF15, CXCL10, DNM1L, HES1, CDKN1B, IGF1, RAP2A, G3BP2, RPTOR, TWIST1, CXCR2, TACSTD2, COL1A2, HSPA1B, BCL2L10, MYADM, SPRY2, RARB, PIK3CG, PSME3, TF, BIRC7, DAPK1, ADCY9, ANP32A, RBL2, CAV1, TP73, ITGA5, CDKN1A, CUL2, PCBP2, CCR1, EDN1, ATG7, ATP5F1B, CCNE1, PICALM, NR3C1, AKT2, SUZ12, MAOA, HMGA1, HOXB8, ANK3, CDK6, IKBKB, DMD, RNASEL, IL4, VPS35L, IL10, SDCBP, PDCD10, SRC, PKD2, GATA3, PEBP1, SOD1, CDC42, PARD6A, TFAP2A, VAMP2, POR, CBR4, TP63, FRZB, MFN2, WNT1, ZNF217, MEF2A, NTF3, GREM1, CCNT1, PKD1, CASR, BIRC5, JUN, PAK4, SSRP1, LIMK1, TGM2, SPI1, APP, POSTN, GNAI3, CCNB1, SKP2, TNFRSF10B, TNFSF10, SIRT6, SRSF1, RAC1, SMARCA4, SMAD2, NRP2, TOB2, MMP14, POU4F2, CD274, BMPR1A, FADD, SMC1A, TAX1BP1, HOXB7, THBS1, TIMP2, BRAP, ATXN1, ASF1B, CENPF, ATM, AGO2, RAPGEF2, HDAC8, CTCF, CAPRIN1, DDAH1, SFRP1, L1CAM, ZEB2, TBXA2R, SMARCC1, SERPINB9, TRIB3, PIK3CD, FAF1, KDR, CXCR6, EEF2K, SYCP1, LGALS1, LGR4, RPS6KA4, FGFR2, MAPK8, CD44, SLC6A4, PIEZO1, EPHA2, TLR4, DNAJC27, MMP7, REST, BIK, PDGFRA, PTK2B, MYH2, ITGB1, CCNA1, SALL4, CHUK, YWHAG, NFKB1, FBN2, NOTCH2, CYP2C8, SRR, KDM2B, HECTD2, RICTOR, ADAM12, SIX2, MAP3K8, SMURF1, SPHK1, PPP1CC, SREBF1, EIF2S1, KAT2B, ITCH, ATG2B, NFKBIB, POLD1, COTL1, CTNNB1, APC, EZH2, RYR3, GLUL, TGFB1, COL5A3, GPD1, ILF3, GPC3, CCN5, TSG101, LAMC1, GRB2, FOXO1, APOB, POU2F1, CD40, DOCK1, SFRP4, TAB2, ABL1, S100A8, CTBP1, FAS, TDG, PTCH1, BCAR1, SRGAP1, CADM1, GLI3, NANOG, E2F6, PRKCZ, AKT1, CCND3, RAB5B, NRAS, TRIM71, TRAF7, NR1H4, RASGRP1, CCL20, PDE4B, MYB, LRP1, PXDN, DAPK3, PODXL, HOXC13, DLL1, COL3A1, HUWE1, SDC4, RAN, LPL, RB1, FZD5, ACVR1, PDCD4, CREB1, PMEPA1, SHC1, ARNT, FBXO8, MAP3K5, FOXM1, BCL2L11, NET1, PTK2, AGPAT2, AGO4, NOVA1, NCOA3, PPARGC1A, SOX4, IGF2BP1, CCL5, NAV3, TNF, ITGB3, HDAC6, ACTR2, ITGA6, ACVR1C, SERPINE1, UBE2N, RAB1A, CASP3, STAT3, NR2E1, RERE, IRS2, RAB23, AXIN2, PIK3CA, MAPK3, MITF, SPRED1, MMP2, SLC11A2, TNFAIP3, RELA, MAF, BTG1, PPM1D, EPHA5, ROBO1, CTNNBIP1, CISH, UBE2A, FGF7, LOXL2, SNX19, PRKD1, RPS7, FCGR2B, MEF2C, DICER1, POMC, SYK, CARD11, MDM4, UBE2C, RNF123, ERBB3, RAB10, FOS, LRP6, MMP11, IFNAR1, TET2, BMP7, RAB27A, NEDD9, RAB14, GSR, DUSP1, ARID1A, RAP1B, JAK1, AGTR1, PGR, ATG5, NBN, PBX3, TRIM11, DPYSL2, JADE1, CYLD, HDAC2, FLOT2, ACTG1, ACKR3, TICAM1, TSHZ3, CDC14A, HBP1, RBBP4, HDAC4, NEDD4L, LNX2, PRDX6, CYBB, CCN1, CSNK1A1, PLOD3, NASP, METTL3, PDGFB, DLC1, GNAI2, ENG, NDST1, IKBKE, FOXP3, ROCK1, PDGFC, TIMP3, CLU, CDK16, SPARC, PADI2, MAD2L1, G6PC1, ERBB2, IL18, CYP2C19, JAK3, PTPN11, IFNGR1, ALOX5, STC2, PRKAA1, CACNB3, CSF1R, BCL2L1, RAD21, MGMT, ABCB11, MTOR, CCL1, UQCRFS1, RRAS2, RAB11FIP2, WNT7A, JPH2, HOXA7, BMAL1, EED, RHOB, PRKAR1A, ATG12, AQP4, IRS1, CCND1, PAK1, ARHGEF2, MDM2, DAB2, RDX, ARFIP1, RORA, GSK3B, NARS1, BRCA2, CLTC, HSPB2, PTPRO, SMAD3, ID1, CRIM1, CDKN2B, BCL11A, CBLB, NCKAP1, GPD1L, AMOT, MAPK14, ERCC8, DOCK4, TGFBR1, TGIF2, MMP3, RAF1, EGF, BMP2, NTRK3, IGF2, MET, LIF, TXN2, HMGCR, PTGS2, ATP4A, SETD2, DAXX, FGF2, EGFR, HMOX1, ZEB1, BMF, PRDX3, FASLG, CD226, SMAD7, MMP15, IL12A, E2F2, MYLK, ICAM1, PDGFRB, VAV3, HOXB5, FZD3, FOXN3, ID2, SLC5A5, PA2G4, PURA, RBL1, TCL1A, RNF2, MTA2, BMI1, LTF, NAMPT, CDKN2C, USP13, MAPK1, MAP3K7, MT-CO2, HMGXB4, PAX8, CCNG1, TIMP1, CDC34, WT1, MCM2, APOC3, CXCL8, RUNX1, CHEK1, YES1, IGFBP5, PPM1A, SMO, SIAH1, LEF1, CD151, IL10RA, CAMK2D, WNT3A, IQGAP1, GDNF, MMP9, MYCN, RAD50, RASSF2, H2AX, BAX, TRADD, PIK3R3, SATB2, CCL2, LDLR, BTG2, VPS4B, FOXO3, PIK3R2, FBXW7, TIAM1, ALK, UHRF1, CYP19A1, GABARAPL1, BCL10, FGFRL1, CCNA2, HMGA2, RGS2, NPNT, GRIA2, SRF, EYA1, BCL2, STX1A, SSX2IP, STUB1, EIF2S3, STAT5B, ANLN, TRIM8, TRAF2, HSPG2, SOX2, BGLAP, SKI, ARID2, PIM1, ATG4C, FGFR1, TBK1, TCF21, CCNT2, PAK2, CXCL5, PPARG, YY1, SETDB1, CD93, P4HB, BECN1, IFNG, ITGA9, PTP4A1, HSPA8, VCAN, PIK3R1, MYH9, IFNB1, TGFB2, CEBPB, SUFU, IGF1R, TBXT, KLF2, BRCA1, IL1B, ANXA1, TERF1, PER1, DNMT3B, FLOT1, PRDX1, RPS6KB1, BNIP3L, SNCA, ADAMTS9, NF1, BMPR2, NCOR1, ASZ1, BAP1, TIA1, HMGB2, CLDN1, MYLIP, ICOSLG, TNK2, AHR, KRT5, SELE, PTX3, SNAP25, SULT1A1, SLC6A3, MAGI2, ALDH5A1, STOML2, STK11, CARD10, CPD, TNFAIP1, CDK2, ADAM10, INPP5D, LATS2, DVL1, NKX3-1, COL1A1, BCL9, KIT, DRD1, SNAI2, TLR3, TP53, HPGD, ANK2, MAGEA2, CBL, SDC1, HAS2, ELMO2, S1PR1, ZNRF3, TCF3, S100B, ECM1, SLC2A4, PAX6, PTPN2, WNT4, JAG1, PPP2R2A, NR1H3, PPARA, RUNX3, BMP6, CSF1, GNAI1, PTEN, ULK1, INPP5J, E2F1, CCL22, FKBP1B, FBXO31, APAF1, CDK1, XRCC2, TGFBR2, MTA1, NOTCH3, CDKN2A, HDAC1, PSMD9, OLR1, IRF1, MSH6, CDK8, CORO1A, SATB1, BBC3, GMNN, ERCC2, NOD2, VEGFA, MASTL, ARPC5, HNF4A, PAM, GJA1, MMP16, IRF4, COL4A2, DOCK7, TLR7, VHL, FMR1, HOXA5, SLC26A3, RHOBTB1, EPAS1, IGFBP2, MTPN, POU5F1, GPS1, FOXF2, IL13, BCL6, CPEB3, NOS3, SMAD1, YWHAZ, LLGL1, NKD1, PROX1, BMPR1B, HIF1AN, MAPK9, CAB39, ADAM9, MAP4K4, IMPDH2, COL4A1, VEGFC, LAMP1, EIF4E, PLK1, TPM1, TERT, PKP4, USP14, TYMS, LIN28B, GFRA3, KCNH2, GPM6B, BTK, ARHGDIB, TCF7, TBPL1, RBBP8, TOPORS, PTHLH, EP300, NFKBIA, ESR1, SGPL1, PDGFA, COL5A2, MLH1, CBX7, CYP11B2, FSCN1, CD24, DEK, IL6, JUND, ACVR1B, TNFRSF12A, CXCL12, SMAD4, HDGF, FGF8, PTPN1, PBX1, RDH10, ITIH5, SAMHD1, IDH1, TLR2, MUC1, ABL2, SOCS3, ERBB4, NOTCH1, TNIP2, MSMO1, AKT3, EGR2, DET1, SOX9, VPS18, SRCIN1, IRAK1, MEN1, CALCR, CCNE2, JAK2, RHOA, BDNF, XIAP, GDF5, DUSP10, RAB13, MAP3K1, PRKACB, APOA5, CDK4, INPP5F, NLK, SERPINH1, KREMEN2, SIRT2, PCK1, ABCG2, FOXA1, MEIS1, FGB, CD8A, TCF12, TRIM32, NR1I2, CACNA1C, CYP7A1, SCARB1, GLI1, CKB, CASP8AP2, CDH5, DACT3, CCR6, NID1, PIKFYVE

Column: mmc5.xlsx-TotalGO-Unnamed_36
Caption: Multimedia component 5
Genes (843): SMO, H2AX, ACTG1, RUNX2, BUB1, ABCA1, ADCY6, INPP5J, PIK3CG, RARB, ITPR1, FGF2, SRGAP1, ATG5, STUB1, NOTCH2, IQGAP1, GCM1, DDAH1, AGO2, ATG7, TRIB3, STX1A, HNRNPU, CHRM1, FZD6, ANP32A, MAGI2, PRKAA1, NASP, PDCD4, RAB13, MAPK14, MMP14, UBE2C, APOC3, STK11, SUFU, AHR, LGALS1, TET2, KRAS, SERPINE1, GPD1, EXOSC2, XIAP, BTK, CDC42, ARID2, STAT1, XBP1, EED, BMP1, HRAS, ADAR, JAK3, TNFSF10, CD40, AGPAT2, PSIP1, BCL9, CEBPB, TRAF6, FGFR1, PTK2B, FURIN, JUNB, TSPAN14, CDC14A, ZFYVE9, GDNF, TNIP2, PIAS3, IRS2, IRF2, PADI2, FGF7, WEE1, FOXA1, TTK, PLXNB1, ING4, SULT2A1, METTL3, USF2, APP, CA2, PTPN11, APOE, RAB5A, JCHAIN, CDK6, CASP8, NCSTN, ARPC3, PSMA3, ABCC2, HMGB1, PARD6A, CBR4, TGFBR2, JARID2, DUSP2, TET1, BCL2L2, DNMT1, CAPNS1, UBE2N, GJA1, CCNF, MMP24, TBXA2R, TNFSF11, PIK3CD, BMPR2, CYLD, SGPL1, ANK3, IRF7, DKK3, BTRC, KAT2B, COL4A2, ATM, CLDN1, FGFR2, LGALS9, MMP2, COL1A2, MTA1, TLR4, LAMTOR5, CHEK1, ABCG2, NODAL, PEA15, MXD1, BMF, SOCS3, RHOA, ABCB11, FOXC1, VPS18, ANG, TP53INP1, ING1, FASLG, TRIM71, KDM2B, SLC2A4, UHRF1, DAPK1, PATZ1, ELAVL1, SOD1, LDLR, MSH2, AR, RUNX1, FOXO3, HK2, ACVR1C, TP53, AKT1, RAC1, PAPPA, DAB2, AIP, SLC26A3, NR0B1, STC2, BCL2L10, MEOX2, TAF9B, CASR, HBP1, RBBP4, FGA, SLC2A1, ANK2, AXIN2, FRAT1, DOCK3, TFPI, ABL1, HOXB8, CD274, NR4A3, DLL1, FGB, SLC5A5, WNT1, BAX, PIM3, PKD1, CXCL8, CDK4, SPP1, EGF, ERCC8, KIF1B, DKK1, PAX3, EPHA2, BMP7, TGIF2, EEF1A2, TRIM24, BCL2L11, ZAP70, EYA1, PRKCZ, DNMT3B, NOTCH3, PTPN2, DNMT3A, COL5A3, MECOM, HAS2, CDH1, PBX1, TRAF7, SMC1A, TRAF2, GATA6, IFNB1, NFKB1, SIVA1, SRSF1, OXTR, RAB10, TSG101, BMP6, TAB1, LTF, ID1, SOCS2, NOS3, HES1, TCF21, CD68, MYC, SOX7, ATP5F1B, PICALM, HOXA10, TRAF4, HSPA8, CCND1, TF, CCNB1, TPM1, CCNG2, JAG1, KDR, PAK2, UBQLN1, IL6, DOCK4, HLA-G, MDM4, MUC1, RHEB, CYP8B1, NEDD4L, IL1B, YWHAZ, MLH1, SMAD4, MYH9, NCOA3, ADAM10, PLK1, EGR2, GRM7, CPEB1, BID, CXCL5, CHUK, SMAD1, RAD50, RHO, GSK3B, HMOX1, MMP11, RASGRP1, PIK3CA, PDGFRB, NR3C1, BRCA1, MPL, IL18, PPP2R1B, NPTX1, RPTOR, PTPN14, BCL6, RPS6KA4, SDC4, SOD2, HNRNPK, MAGEA3, RELA, MAPK3, PLAU, DYRK2, HOXA5, MMP15, GPM6B, IL34, VPS4B, TP73, NSD3, BCL10, MACC1, ARL2, TGM2, PCDH9, BMPR1B, CAV1, CPEB2, HIF1A, ITGA6, SREBF1, FASTK, SFRP2, PRKACB, PA2G4, RAN, SMAD3, BRCA2, NMI, SRF, RPS7, NARS1, HIPK3, KLF4, ROCK1, SNCA, EIF4E, HIPK1, EP300, MCL1, TRADD, NR1H4, MAPK9, WNT3A, TERT, CYC1, CKAP5, SPAG9, SOX9, PPIB, MARF1, SETD2, CPEB4, JAK2, S100A8, CREB1, SKI, DOCK1, ACTR2, CCR6, CCNT2, ACLY, INHBB, HDAC1, IRAK1, FANCA, LRIF1, SKP2, MSC, IMPDH1, GFRA3, PDGFB, MTOR, NR4A2, FGFRL1, CPEB3, TP53BP2, CCL2, RAP1B, CD151, MFN2, MAOA, CARD11, CCN1, ARHGEF2, MECP2, PAX8, SIRT6, TAF10, NR3C2, CXCL2, NKX3-1, TBXT, SIRT2, TFAP2A, FOXG1, YES1, SRC, ACKR3, VEGFA, BTG2, DDR1, POU5F1, IL10, CBLB, CCR1, MZF1, NR1H3, RAD21, SIX2, CD24, SYT1, PRKD1, ARHGAP26, IGFBP2, HIF1AN, RAB1A, CDKN2B, REL, NFKBIB, MAP3K10, APC, CCN2, COPS8, PTPRF, ITGB1, EGFR, SEC24D, RPS6KB1, FBXO31, CDKN2C, BIK, SPI1, RAP2A, PLOD3, IL10RA, GREM1, SPARC, STK4, RAPGEF2, COPS5, TOPORS, CSF1R, COL5A1, EIF2S1, GRB2, ITGA11, PCK1, SHANK2, BASP1, LZTS1, PPIF, PPARG, PIK3CB, SPRY2, CDK2, PIM1, NCOR1, IGF1, ALK, CPT1A, ERCC2, TLR3, CCL5, YWHAG, SLCO1B1, FZD7, HMGA1, MAP2K1, TGFB2, TWIST1, BSG, MMP3, TACC1, MASTL, INPP5F, GDF5, DYRK1A, STAT5B, HTR1B, CKB, ZEB2, ITCH, NOX4, DRD1, EEF2K, CYP7B1, SLC6A4, SDHD, OLFM4, TREM2, USP14, DTL, JUND, TNFSF13, NRP2, FGF8, ELF4, DERL1, NR5A2, AKT3, FBXW7, CACNB3, CLU, RAF1, PIK3R3, SOCS1, NR1I2, CCNA1, LRP6, ABL2, NOTCH1, TNFRSF11A, CENPF, E2F2, CISH, MMP1, PRKCE, CYP2C19, MEF2A, SOX2, BRAP, SEMA4D, VEGFC, TICAM2, HOXB7, LAMP1, CRTC1, RGS2, THBS1, DVL1, S100A9, HMGCR, INSIG1, WT1, HOXA7, EZH2, RPL11, MAP3K7, ALCAM, ARPC5, MTA2, FZD5, ULK1, CD8A, PKD2, PPARGC1A, CDKN1A, TUSC2, RB1, RFX6, BBC3, ETS1, LHCGR, MTPN, PTCH1, TLR2, CAB39, NAMPT, VAV3, APOB, NF1, NLRC5, ACVR1, SOX4, TIAM1, HDAC6, CTNND1, ARF4, UBE2A, SMAD7, ACVR1B, FGFR3, S1PR1, SNAP25, PSMD10, FCGR2B, POU4F2, REST, TCF3, EGLN3, CARM1, PTPN1, TSHZ3, DNAJC27, PIK3R1, PITX1, STOML2, IGF1R, ARID1A, PAK1, ZFP36, DDIT4, RTN4, PTEN, ERBB4, LEF1, SERPINI1, KLF11, BIRC7, DUSP10, MAPK8, MEF2C, FAS, AKT2, SP1, ATR, SDCBP, PRKCD, LIMK1, INTS6, CADM1, MYB, INPP4B, SNX6, INPP5D, RYR3, BMP2, ARID4B, SNAI1, NAV3, ERBB3, CDH5, RORA, BCL2, DMD, PRKG1, WASF3, MTDH, SMAD5, LRP1, NTRK2, MSH6, NBN, ATF4, PDCD10, TP63, VSNL1, ANXA1, LRIG1, IL17A, TAB2, GABARAPL1, PHC2, HDAC2, TNFRSF10B, ANAPC16, MYCN, AURKB, MMP9, TAF5L, YOD1, PPARA, KCNH1, FOXP1, ZIC3, TERF1, COX18, MAP3K5, BCAR1, CDK16, TNK2, PIAS1, NDST1, RAB24, PIK3R2, ICAM1, SFRP4, MICA, TFPI2, CXCR2, CASP8AP2, IL4, IL12RB2, CLCN3, CLTC, GNAI3, WNT4, GATA3, SRCIN1, CAMK2D, NOD2, STAT5A, KLF15, PDGFRA, JPH2, CERS2, EHD2, PRKCB, CRKL, ENG, GLUL, MALT1, RASSF8, SLC33A1, JAK1, PIKFYVE, P2RX5, RET, GRSF1, TBPL1, TNFAIP1, NRAS, IL12A, COL3A1, MAP4K3, VAMP2, IGF2BP1, CTNNB1, CTHRC1, MEN1, VPS35L, IMPDH2, SFPQ, STAT3, CARHSP1, CDC27, EDN1, CASP3, RORC, GAPDH, WNT7A, IKBKB, CCL7, RAB23, CSF1, AMFR, GSTP1, DAPK3, IGF2, CBL, TNF, GLI1, G6PC1, KIT, HOXA1, AGTR1, IL11, PLAT, CHGA, LATS2, YY1, PDIA3, BNIP3, MTHFR, MAPK7, NAIP, PBX2, TFF1, SLC1A2, IFI27, GNAI1, KIDINS220, FBN2, IRF1, GPNMB, ILK, JADE1, RICTOR, MDM2, COL1A1, TRIM32, MYLK, GADD45A, PRKDC, VDAC1, PGR, TFRC, SYK, DUSP1, ACTB, WNT10A, TXN2, HTR2C, PRKCH, IFNAR1, BCL2L1, NPNT, DAPK2, PDLIM7, ATXN1, ARIH2, CCRL2, TICAM1, SALL4, MYLIP, SHC1, GLI3, ATG4D, FBN1, FASN, LIF, ANXA2, PCNA, IL13, MET, PAX6, CDKN2A, ERBB2, TGFB3, IRS1, IGFBP5, NTRK3, FADD, YAP1, STAT6, BECN1, PON1, VCAN, HPGD, NANOG, YBX1, MAD2L1, NCAM1, ITGA5, PTK2, TBK1, ARNT, SMAD2, IFNG, SFRP1, ERN1, MIF, PRDM1, JUN, CEP41, HDAC4, SLC22A7, MAP2K3, PDLIM5, FLOT2, SERPINB9, MLEC, ID2, GPC3, S100B, MAP2K7, MAP3K8, TGFBR1, GAS1

Column: mmc5.xlsx-TotalGO-Unnamed_37
Caption: Multimedia component 5
Genes (839): PDGFA, ARL2, NMI, CCND1, TREM2, CD226, PON1, RPTOR, RELA, IRAK1, ZEB1, AXL, ACTR2, EP300, PRDX1, TNFSF13B, CBX7, HMGB2, MAOA, CTCF, EIF3A, HUWE1, VHL, ARID4B, HNRNPA1, TP53, MDM4, JAG1, NRAS, FGB, APOE, S100A8, FRAT1, CADM1, SLC26A3, NLRC5, PKD1, TCF3, SRCIN1, WNT1, KIF26B, DNMT1, GPNMB, GNAI1, VLDLR, MECOM, DUSP10, ASZ1, PEBP1, NEDD4L, ILF3, TYMS, RB1, PCNA, JAK3, PRKACB, NOTCH1, SERPINE1, NODAL, DAPK1, CAMK2G, PTEN, TAB2, PIK3CB, THBS1, EIF4E, TLR4, FGG, GSR, CTHRC1, STUB1, PTPRD, CLU, CLOCK, PKP4, IFNGR1, SNCA, SLC1A1, ERN1, LRP1, E2F2, CDKN2B, HOXA7, FYRD1, NCOA1, SCAI, MAGEA2, PPARA, TRIM71, DAPK3, CDH5, COL1A1, IGFBP5, SP1, MMP9, LTF, RGS2, SNAI1, PTX3, GAPDH, MYCN, CDK6, RAD50, CDC7, GFRA3, MTA1, NSD3, RPL11, TF, STAT1, NRP2, HOXA5, DET1, SMC1A, HAS2, PRKAR1A, ATXN1, MAPK3, HIF1A, GATA3, BMPR2, PRKCE, RTN4, EEF2K, ACTB, POSTN, CPEB4, CAV1, P4HB, CDKN1B, LAMC1, ZIC3, PITX1, APOC3, PDE4B, BMP7, TIMP1, MMP14, PIK3CD, GRB2, CHUK, ITPR1, KIDINS220, DNAJC27, ITGA9, TBPL1, AQP4, FASTK, RASA1, SOD2, KDM2B, MYLK, TNFSF11, GNA13, ATP4A, IFNAR1, DLC1, VDAC1, PATZ1, TAB3, TNFSF10, LRP6, IRS2, MUC1, FGFR1, STAT3, KAT2B, NOX4, PAK1, SH3PXD2A, MBD2, PTGS2, SCARB1, LLGL1, MTOR, TNFRSF10B, ETS1, UBE2N, CRKL, NEO1, PSMA3, HOXC13, RNF183, ID1, LOX, HIPK3, MAP3K5, CCNA1, IL25, AKT2, NOD2, CEMIP, STK11, ZAP70, RDX, HTR3E, TGFA, RHO, BMP6, HTR2C, RAP1B, BIRC7, GDF5, PKD2, EED, HBP1, CXCL5, BTK, DACT3, SLC6A4, PBX1, POR, RUNX2, NANOG, CDKN1A, S1PR1, GLI3, RAB24, ACTG1, CD151, NR3C1, DTL, TCF7L1, PRKG1, HMGB1, DLL4, GCM1, APOB, CASP8, ERBB3, FOS, TRIM32, SERPINB9, GABARAPL1, PDGFRB, INHBB, FCGR2B, NFKBIA, TIA1, SLC2A4, EPAS1, DOCK7, TERF1, MYH2, BACH1, MAZ, MTUS1, INPP5F, KREMEN2, JAK2, ESR2, PTPN1, STAT5B, TSG101, ERCC8, PTTG1, HOXB5, ACVR1C, EIF2S1, MARCKS, GSTP1, PIK3C2A, CCNA2, SUZ12, PDGFRA, GPM6B, IL1B, CXCL8, PXDN, CSF1R, TLR2, SMO, QKI, ITGA6, ABL1, FOXC1, BRCA1, FAS, FZD6, NR1H4, ARID1A, CEBPB, CTBP1, IL12RB2, TUSC2, RET, SHC1, CDK4, LDLR, UHRF1, TSHZ3, KIT, LPL, KLF4, UBE2A, BBC3, BGLAP, FGF2, SMAD7, JAK1, TBC1D8B, TNF, IRF1, ERBIN, PTP4A1, RECK, NOTCH3, SAP30L, TFRC, PRP4K, YOD1, IRF4, NFKB1, FRZB, CD40, PLXNC1, TACC1, BMP1, TGFB2, HIPK1, APC, TM6SF1, BTRC, JPH2, TNKS2, FADD, AGO1, EEF1A2, CCR6, CAB39, TLR3, IL18, PIK3CG, LIMK1, POU4F2, PRDM1, ICAM1, EGFR, MAP4K4, PTPN2, SMURF1, HECW2, HNRNPU, XBP1, RHOC, RAB1A, ANXA2, ILK, IRS1, CBL, PIKFYVE, SATB2, HDAC4, FOXP3, ROCK1, CSF1, PPARG, IFNG, ATG5, GDNF, GLI1, ANK3, IGF1, CCL22, SH3GL2, ACLY, SMAD2, YWHAG, SEC24D, PTPRF, S100B, ABL2, CPEB3, RAB5A, CDH2, ALOX5, MCL1, SPI1, MEPE, SOX4, EGF, DNMT3B, LGALS9, MYB, CDC34, NF1, MAPK7, FGA, SERPINI1, SOD1, COPS5, TFAP2A, KCNH1, NFATC3, TRAF2, TICAM1, INSIG1, TACC3, FBXW7, ITGB1, SDCBP, EDN1, ANXA1, HAL, RPS7, SMAD1, JUN, PAK2, SPHK1, IQGAP1, E2F3, MYH9, NCAN, ADCY9, MORC3, DDR1, ANK2, LAMC2, PIK3R1, RXRA, H2AX, IL4, SPARC, CENPF, SOCS1, GRIA2, CREB5, IL17A, CUL5, FSCN1, HDAC2, RAB23, ESR1, SGPL1, HMGXB4, WNT3A, MSH3, CPT1A, SERPINH1, ATG7, CBX4, TWIST1, TGFBR1, RASSF5, CCDC88A, KLB, ATR, FGF8, EYA1, JARID2, CCL1, GNAI2, CCNE1, IL12A, MCM8, IGF1R, ERCC2, CXCL12, KRAS, TRAF6, HOXB7, UCP2, PRDX3, BAMBI, CHRM1, PCK1, HDAC1, TLE4, IGFBP2, PTPN11, STK4, NASP, VMP1, WNT7A, INPP5J, PRKCB, MYADM, ACSL4, RAP2A, CYP8B1, ALDH5A1, HES1, BRCA2, TFEB, IKBKB, CYP11B2, MAPK9, CCNB1, PRKAA1, CASP3, CCL7, AXIN2, VAV3, MEF2C, TIMP3, EZH2, VPS4B, STAT5A, CYLD, RNF2, PIAS1, AHR, PPP2R5E, CDC14A, BMPR1B, MIF, HRAS, KDM6B, SELE, NCOA3, LATS2, BCL10, BRD7, MAP3K7, TIAM1, IGFBP3, BAG1, ITGA5, RHOB, RIN2, PPIF, CCN2, IDH1, NCKAP1, IRF2, CHEK1, JUND, TNFRSF12A, IMPA1, NR1H3, MDM2, BMP2, COMMD1, SFRP2, FOXF2, GPC3, CRIM1, TGFB1, PGR, RORA, PAM, FASN, UBR5, PIK3R3, MTDH, STC2, TBK1, PROX1, CYP7A1, ARHGEF19, DVL1, SMAD5, CCN5, SOX9, KIF23, YAP1, ZFP36, IL13, MMP24, HOXB3, MAP3K8, BUB1, HOXA1, HOXD8, ENG, USP18, P2RX5, GJA1, DNMT3A, TCF7, PIEZO1, IL17RB, TP73, MCM2, NTRK3, GADD45A, BMPR1A, SH3BGRL, SPAG9, ONECUT2, RBFOX2, RAB14, APAF1, RHEB, CDKN2A, SNAP25, BID, SOD3, CIT, BNIP3, OLR1, SIRT2, MAD2L1, TFF1, YWHAZ, FGFR2, DLL1, RAB10, MAPK8, USP14, CPEB2, TNFAIP1, SYK, CARD11, ULK1, DAPK2, ANGPTL4, CLDN1, NCOR2, PDIA3, TAP1, METTL3, SLCO1B1, TMED7, PTGER4, ATF4, BCL2L1, RAD23B, NCOR1, DKK1, ANLN, EHD2, MLH1, SMAD4, MRE11, TNFRSF11A, MYC, LAMTOR5, CARM1, FMR1, MSH2, DYRK1A, MAP2K1, HSPA1B, TGFBR2, RBBP8, GREM1, NPNT, TNIP2, PRKAB1, CCND2, PRKCD, VCAN, PODXL, LIN7C, SRF, AR, CCR1, VIM, LOXL2, CDK2, CARD10, TRIM11, RAC1, HK2, CCN1, DNAJA4, FOXA1, PRKDC, PTK2B, HMGA2, CXCL10, TGM2, ID2, NCSTN, GSK3B, BCL6, NOTCH2, DMD, ARHGEF2, SIRT6, NTF3, CCL20, ATM, PPP2R1B, POU5F1, SOCS3, DAXX, PA2G4, POLD1, MET, GNAI3, WT1, PDLIM5, PURA, TERT, SIX2, BTG1, DICER1, MAP4K3, KLF2, DOCK4, FGFRL1, S100A9, RPS6KB1, AKT1, DNM1L, RFX6, FOXO3, USF2, CHD9, MEN1, IL6R, ADAM10, ITGB8, NBN, MYO1D, PRKD1, TNFAIP3, PTK2, SRR, FOXM1, PSMD10, KCNH2, MSI2, CD274, IFNB1, INPP5D, PTPRO, CISH, TRIM24, RHOA, CCNT1, IFT88, RRAS, SRC, BCL11A, PPP1R10, DIRAS3, PDCD10, ROBO1, SLC7A5, ECM1, UBA7, FOXO1, HDAC6, APOA5, RAB13, ACVR1, PLK1, INPP5A, CYBB, PIK3CA, ZFYVE9, FASLG, NPC1, KDR, MYD88, RAN, CHD4, RAD21, NR5A2, LGR4, BTG2, UBQLN1, FOSL1, CTNNB1, PAX6, GRM7, CCL5, ITGB3, IGF2BP3, TXN2, FGF7, FURIN, SLC6A3, IL33R, FZD7, CCL2, CPD, SNX19, FBN1, ARNT, TIMP2, NKX3-1, APP, PER1, MALT1, EPHA2, CDKN2C, SLC2A1, IL6, THRB, NTRK2, POMC, RAF1, AGO2, JADE1, DUSP1, PPARGC1A, BSG, RDH10, SFRP1, IL34, CDK3, VEGFA, BAX, MAPK14, STAT6, HMOX1, RASGRP1, TP53INP1, E2F1, PIK3R2, NOS3, MECP2, ERBB4, EGLN1, MAGI2, SYT1, SLC1A2, TP63, MAP2K7, PBX2, TBXT, CNR1, BECN1, LEF1, IL10, CLTC, DRD1, MAP3K1, RNF123, SMAD3, KIF1B, BCL2, PDGFB, MAP2K3, CDC42, YBX1, CHGA, TRIB3, CAMK2D, NDST1, NR4A3, MBNL2, SOX2, PDGFC, NAMPT
